Paper: PMC9684199
Source: Rummagene, which extracts columns of genes from supplementary tables. Genes are given as human symbols even where the study used another organism, and not in the table's order.

Column: fsurg-09-1007312.nxml--GeneSymbol
Caption: in Figure 1A, and the cluster analysis heat map results were shown in Figure **1B**  20 circRNAs significantly downregulated in wound of diabetic patientsMYH9RPS11ARMC2TUBGCP5C19orf55SLC4A7CDK19BAGE4PKD1L2SIAEANKLE2COL11A1LPPRPS6KC1WDR48TPTEMMS22LACACAAMD1SLAIN1
Genes (20): ACACA, AMD1, ANKLE2, ARMC2, BAGE4, CDK19, COL11A1, LPP, MMS22L, MYH9, PKD1L2, PROSER3, RPS11, RPS6KC1, SIAE, SLAIN1, SLC4A7, TPTE, TUBGCP5, WDR48
